Paper: PMC9293870
Gene lists read by software from the paper's tables and supplementary files (Rummagene). Names were converted to human gene symbols, whatever the organism studied; row order is not kept.

Column: 415_2022_Article_11026.nxml--Gene
Caption: PDC, or assembling mitochondrial respiratory chain complex have been reported to cause CMT (Table **2**)  Genetic pathophysiology, phenotype, inheritance pattern, and neuropathy type of the mitochondrial-related nuclear genes described in this report (upper table) and previously reported genes (lower table)PDHBMTPAPHADHBSUCLA2MFN2OPA1GDAP1SLC25A46MYH14MFFDHTKD1HK1COX6A1SURF1AIFM1PDK3C12orf65POLG1C10orf2(Twinkle)Mitochondrial DNA Depletion Syndrome, PEOTYMPRRM2BMPV17SLC25A19COA7
Genes (23): GDAP1, SUCLA2, AIFM1, COA7, SLC25A19, COX6A1, MFF, MTPAP, SURF1, TYMP, POLG, PDHB, MTRFR, MYH14, MFN2, RRM2B, OPA1, SLC25A46, MPV17, HADHB, DHTKD1, PDK3, HK1
